Paper: PMC10066621
Source: Rummagene, which extracts columns of genes from supplementary tables. Genes are given as human symbols even where the study used another organism, and not in the table's order.

Column: medscimonit-29-e938660.nxml--Genes
Caption: Univariate Cox regression analyses for 298 genes and overall survival of cervical cancerSEMA3FIL32TYMPCDH1ADRB1IL17RBFGFR3GALTFRCIL12RB2OPRK1OAS1BIRC5BLNKNCR2GZMBMMP9BMP7IL21RLHBAMHTFR2IL23AVDRIL26IFNGPTPN6ULBP1NR2E1IL12BHRGCSPG5IL1AZAP70STAT1IL1RL2PROCSDC1BMP8BARTNFASLGSPP1TNFSF12–TNFSF13TNFSF10PLAUACVR1CPI3IL9RIL37TNFSF9CD70SLURP1EDN2ADM2RAC2APOBEC3AIRF5ULBP2ULBP3CCL25IDO1CHIT1SPINK5VAV3GRPIL2RAOASLIL10IL36GIL1RNIL36AIL36RNIL36BPAK6DUOX1CXCL9DUOX2CBLCIL22RA1SYTL1S100A8S100A7UCN2ADMIL18RAET1LCXCL13MX1CD1APGLYRP3AGRPFGF11SSTR5FGF19S100A11PGLYRP4S100A9S100A12TGFAICOSCAMPF2RL1CSF2IL22RA2IL31RARAET1ESYKRNASE7HTR3ACHP2NOD2TAP1CXCL10CXCL11RNASE2RAC3NRG4FABP6APLNRASGRP1HSPA6OLR1IL20RBBDNFUMODL1CCR8EPGNGALR2MX2CCR3S100A7ABPIFCGASTIFNESEMA4BIFNLR1IRF7ISG15S100A16KIR2DL4CLDN4S100A14CXCL17IL1RAPSEMA4ACGB7S100A2FABP12RAET1GFCGR3ATRGV4TRBV5-5TRAV6TRAV13-1TRAV13-2TRAV24TRAV26-1CGB8CSH2KLRK1LTB4RLTB4R2GCGRTNFRSF25IFI30NTF4LTATNFHLA-DQA2CNTFINSL3TUBB3MMP12IKBKECCL18CD79BSEMA3GFYNIGF1HGFVIMFLT4PTGER3CALCRLTIE1TGFBR3FGF10FGFR1PGRLTBP4THPOESR1CMA1SLC22A17SERPIND1CTSGNFATC4ANGPT4BPIFLT1PDGFRLVIPR2OGNCXCL12ICAM2CD81BACH2PRLRLIFRPDGFRBTACR1ANGPTL1LEPRAKT3NRP2CCN2NR4A3TEKFABP3PTGFRNR4A1NDPPTGER2THRAMASP1IL17BKDRMCHR1DLL4FGF13EPONGFPDGFRASTAB2EDNRBANGPTL2PI15THBS1FGF2RBP5ACVRL1FGF7CCN1RXRGLEFTY2IL17RDAGTR1SLIT2PDGFCVIPCTF1EDNRABMP6ANGPT1PRKCACOLEC12CSRP1ZYXPTH1RTGFBR2VEGFDCMTM5AVPR1AILKARIL13NPR1SDC2TRHPDGFDS1PR1ANGPTL7IL17DDESNR2F1A2MGREM2TAFA1GDF3NR2F2LCN10UTS2BAPODANXA6ELANETPM2ACKR1TAFA5TNFSF12LCN6S1PR2CCL23CCL16CCL14
Genes (286): A2M, ACKR1, ACVR1C, ACVRL1, ADM, ADM2, ADRB1, AGRP, AGTR1, AKT3, AMH, ANGPT1, ANGPT4, ANGPTL1, ANGPTL2, ANGPTL7, ANXA6, APLN, APOBEC3A, APOD, AR, ARTN, AVPR1A, BACH2, BDNF, BIRC5, BLNK, BMP6, BMP7, BMP8B, BPI, BPIFC, CALCRL, CAMP, CBLC, CCL14, CCL16, CCL18, CCL23, CCL25, CCN1, CCN2, CCR3, CCR8, CD1A, CD70, CD79B, CD81, CDH1, CGB7, CGB8, CHIT1, CHP2, CLDN4, CMA1, CMTM5, CNTF, COLEC12, CSF2, CSH2, CSPG5, CSRP1, CTF1, CTSG, CXCL10, CXCL11, CXCL12, CXCL13, CXCL17, CXCL9, DES, DLL4, DUOX1, DUOX2, EDN2, EDNRA, EDNRB, ELANE, EPGN, EPO, ESR1, F2RL1, FABP12, FABP3, FABP6, FASLG, FCGR3A, FGF10, FGF11, FGF13, FGF19, FGF2, FGF7, FGFR1, FGFR3, FLT1, FLT4, FYN, GAL, GALR2, GAST, GCGR, GDF3, GREM2, GRP, GZMB, HGF, HLA-DQA2, HRG, HSPA6, HTR3A, ICAM2, ICOS, IDO1, IFI30, IFNE, IFNG, IFNLR1, IGF1, IKBKE, IL10, IL12B, IL12RB2, IL13, IL17B, IL17D, IL17RB, IL17RD, IL18, IL1A, IL1RAP, IL1RN, IL20RB, IL21R, IL22RA1, IL22RA2, IL23A, IL26, IL2RA, IL31RA, IL32, IL36A, IL36B, IL36G, IL36R, IL36RN, IL37, IL9R, ILK, INSL3, IRF5, IRF7, ISG15, KDR, KIR2DL4, KLRK1, LCN10, LCN6, LEFTY2, LEPR, LHB, LIFR, LTA, LTB4R, LTB4R2, LTBP4, MASP1, MCHR1, MMP12, MMP9, MX1, MX2, NCR2, NDP, NFATC4, NGF, NOD2, NPR1, NR2E1, NR2F1, NR2F2, NR4A1, NR4A3, NRG4, NRP2, NTF4, OAS1, OASL, OGN, OLR1, OPRK1, PAK6, PDGFC, PDGFD, PDGFRA, PDGFRB, PDGFRL, PGLYRP3, PGLYRP4, PGR, PI15, PI3, PLAU, PRKCA, PRLR, PROC, PTGER2, PTGER3, PTGFR, PTH1R, PTPN6, RAC2, RAC3, RAET1E, RAET1G, RAET1L, RASGRP1, RBP5, RNASE2, RNASE7, RXRG, S100A11, S100A12, S100A14, S100A16, S100A2, S100A7, S100A7A, S100A8, S100A9, S1PR1, S1PR2, SDC1, SDC2, SEMA3F, SEMA3G, SEMA4A, SEMA4B, SERPIND1, SLC22A17, SLIT2, SLURP1, SPINK5, SPP1, SSTR5, STAB2, STAT1, SYK, SYTL1, TACR1, TAFA1, TAFA5, TAP1, TEK, TFR2, TFRC, TGFA, TGFBR2, TGFBR3, THBS1, THPO, THRA, TIE1, TNF, TNFRSF25, TNFSF10, TNFSF12, TNFSF9, TPM2, TRH, TUBB3, TYMP, UCN2, ULBP1, ULBP2, ULBP3, UMODL1, UTS2B, VAV3, VDR, VEGFD, VIM, VIP, VIPR2, ZAP70, ZYX
